Source: Rummagene, which extracts columns of genes from supplementary tables. Genes are given as human symbols even where the study used another organism, and not in the table's order.

Genes (5): IL1B, IL10, VEGFA, CCL2, IL6
Column: AV2016-1016840.nxml--Cytokines
Caption: proinflammatory mediators or “cytokine storm,” secreted mainly by T cells, monocytes/macrophages, and endothelial cells (**Table 1**)  Summary of the main cytokines associated with development of DHF/DSS and their biological function in relation to pathogenesisMCP-1IL-1IL-6IL-8IL-10TNF-αTGF-βVEGF

Paper: PMC4879221
